Paper: PMC3070182
Source: Rummagene, which extracts columns of genes from supplementary tables. Genes are given as human symbols even where the study used another organism, and not in the table's order.

Column: v1.xml-Table_2-genes
Genes (12): CTBP2, EHBP1, HNF1B, ITGA6, JAZF1, KLK3, LMTK2, MSMB, NKX3-1, PDLIM5, TET2, THADA
